Paper: PMC11400625
Source: Rummagene, which extracts columns of genes from supplementary tables. Genes are given as human symbols even where the study used another organism, and not in the table's order.

Column: mmc1.docx-0-Gene_names
Genes (157): KRT2, SEPTIN9, ALDH1A2, GALK1, PXN, ENO1, H1-2, TUBB3, KRT6A, SLC3A2, CYP27A1, TPM3, GIGYF2, TUBB4B, PC, CAD, TARDBP, TUBAL3, TUFM, KRT8, YWHAQ, CNP, YWHAZ, ACTN4, ALDH1B1, DYNC1H1, ROCK2, ACACA, CLPX, HK1, CLTC, AKAP8L, ADO, HRNR, EEF1A1, HSPB1, AKR1C3, USP7, PDIA6, PRDX1, TUBB2A, SMN1, LMNA, VPS4A, HNRNPH1, LRRFIP1, DCD, DSP, ACSL5, DNAJA1, KRT14, GLUD1, TIMM50, FASN, ARL1, CSTA, SLC1A5, EIF4A1, FBP1, ALDOA, FGA, CNN2, EEF2, HKDC1, PRDX6, ETFA, KRT16, CYP51A1, PRMT1, RAB5C, PHGDH, HNRNPK, KRT9, ILK, FLNB, ATP1A1, TUBB6, KRT6B, PYCR1, EPPK1, PEG3, ACTB, RARS2, SBSN, PCBP1, HSP90AA1, ASNS, SCD, PRORP, XPO5, CFL1, UQCRC2, FDFT1, TUBA4A, PCCA, MON2, MTHFD1, GARS1, UBC, ATXN2L, MAP4, PSME1, FUBP3, KRT78, IQSEC1, KRT10, ESYT1, SLC16A3, UGDH, PDIA3, TUBA1C, KRT5, EIF4B, TUBB, FLNA, DDX3X, PELO, ACSL3, SEC16A, P4HB, FN1, HSPA5, ACAA1, IPO9, SQOR, SAMHD1, HNRNPM, PKP3, HSPA1L, PCCB, PCNA, ALDH1A1, THBS1, KRT1, ERF, HLA-A, GSR, HSPD1, HSP90AB1, SLC25A3, GAPDH, ATP5F1A, ALG1, ARF4, MCM3, KRT17, USP11, TECR, ACACB, HNRNPF, ALB, MCCC1, HSPA8, NTPCR, ACTC1, PCK2, TCP1
